Paper: PMC5628818
Source: Rummagene, which extracts columns of genes from supplementary tables. Genes are given as human symbols even where the study used another organism, and not in the table's order.

Column: pone.0185447.s003.xlsx-Hoja1-Unnamed_1; pone.0185447.s002.xlsx-Hoja1-Unnamed_1
Caption: warrant the results of genotyping we carried out a validation assay by Sanger sequencing (**S2 Table**)  Primers sequence details.(XLSX)  Click here for additional data file
Genes (5): AR, CYP17A1, ESR1, ESR2, LHCGR
